Paper: PMC11921706
Gene lists read by software from the paper's tables and supplementary files (Rummagene). Names were converted to human gene symbols, whatever the organism studied; row order is not kept.

Column: 41065_2025_403_MOESM2_ESM.docx-0-Target
Genes (5): GSTO1 IRAK3 NFATC2 S100A9 TXN
